Paper: PMC2681011
Gene lists read by software from the paper's tables and supplementary files (Rummagene). Names were converted to human gene symbols, whatever the organism studied; row order is not kept.

Column: v1.xml-Table_2-Unnamed_6
Genes (7): CXCL12, LDLR, MIA3, PCSK9, PHACTR1, SYT7, WDR12
